Paper: PMC3576234
Gene lists read by software from the paper's tables and supplementary files (Rummagene). Names were converted to human gene symbols, whatever the organism studied; row order is not kept.

Column: 1471-2164-13-559.nxml--Symbol; 1471-2164-13-559.pdf-5-Symbol
Caption: Our miRNA gene pipeline identified **2**  Previously annotated protein coding genes predicted herein to be miRNA genes in tammarPANK3NFYCCDC20BHOXD4PFDN5BCAS3MYOZ2GRIA1
Genes (8): MYOZ2, BCAS3, CDC20B, HOXD4, GRIA1, NFYC, PFDN5, PANK3
